Paper: PMC9875689
Source: Rummagene, which extracts columns of genes from supplementary tables. Genes are given as human symbols even where the study used another organism, and not in the table's order.

Column: CNR2-6-e1684.nxml--Cell
Caption: some biomarkers in immune cells and analyzed their correlation with the expression level of H**2**  Effects of the over‐expression of H2AFX on related genes and gene markers of immune cellsCorrelationB cellCD22CD79ACD9Tumor‐associated macrophageCCR2CD40PDGFBM1 macrophageIL1AIL1BIL6NOS2TLR2TLR4M2 macrophageCD163MS4A4APPARGVSIG4NeutrophilsCD24CXCR2CXCR4Dendritic cellCD1CCD83HLA‐DPA1HLA‐DPB1HLA‐DQB1HLA‐DRAITGAXNRP1
Genes (23): CCR2, CD163, CD1C, CD22, CD24, CD40, CD79A, CD83, CD9, CXCR2, CXCR4, IL1A, IL1B, IL6, ITGAX, MS4A4A, NOS2, NRP1, PDGFB, PPARG, TLR2, TLR4, VSIG4
